Gene lists read by software from the paper's tables and supplementary files (Rummagene). Names were converted to human gene symbols, whatever the organism studied; row order is not kept.

Genes (1618): AAMDC, AANAT, ABCC10, ABCC3, ABCD1, ABCE1, ABHD1, ABHD13, ABHD18, ABITRAM, ACAD10, ACAD8, ACADSB, ACADVL, ACAT2, ACBD4, ACO1, ACO2, ACOT13, ACSS2, ACTL6A, ACVR2A, ACY1, ACYP2, ADAM9, ADAP2, ADCK5, ADD1, ADGRE5, ADK, ADORA2B, ADPRM, ADRM1, AEBP1, AFG2A, AFG2B, AFMID, AGBL5, AGPS, AHSA1, AIMP2, AIP, AKAP14, AKIP1, AKR1D1, ALDH16A1, ALDH5A1, ALG1, ALG11, ALKBH7, ALPK1, AMH, AMPD3, ANAPC11, ANKIB1, ANKRD13B, ANKRD37, ANKRD49, ANKRD53, ANKZF1, ANLN, ANTKMT, ANXA9, AP1S1, AP2A1, AP2B1, AP3S1, AP4M1, AP5M1, APAF1, APEH, APEX1, APLF, APOBR, APOM, APPL1, AQP6, ARAF, ARCN1, ARFIP1, ARHGAP44, ARHGAP45, ARHGEF37, ARHGEF4, ARHGEF40, ARID4A, ARIH2, ARL13B, ARL5B, ARL6IP4, ARL6IP5, ARL6IP6, ARMC10, ARMC6, ARMC7, ARMH1, ARPC4, ARPC4-TTLL3, ARPC5L, ARSK, ARV1, ASB7, ASPHD1, ATF5, ATF7IP, ATG13, ATG4A, ATG4B, ATG4D, ATM, ATP10D, ATP1B1, ATP2A1, ATP5F1C, ATP5PB, ATP6V1A, ATRAID, ATRIP, ATXN7, AVL9, AVPR2, AZIN2, B2M, B3GALT6, B4GALT2, BABAM2, BAG4, BAIAP3, BANF1, BBOF1, BBS9, BCCIP, BCKDHA, BCL2L12, BCL2L13, BCL2L2, BCS1L, BEND6, BFAR, BGLAP, BGN, BICDL1, BICRAL, BIVM, BLOC1S1, BLOC1S3, BLZF1, BMAL1, BMP6, BNIP3L, BOC, BORA, BPHL, BRCA2, BRCC3, BRD2, BRI3, BROX, BTD, BUD23, BUD31, BYSL, BZW2, C12orf60, C12orf75, C14orf119, C16orf86, C18orf54, C19orf33, C1orf122, C1orf50, C22orf15, C2orf92, C3orf38, C4orf33, C5orf22, C6orf120, C6orf136, C6orf58, C8G, C9orf43, C9orf85, CA13, CA9, CABYR, CACFD1, CACNA1H, CACNB3, CALM3, CALML6, CAMKMT, CAPN3, CAPS, CARM1, CARMIL2, CATSPERD, CBX3, CBY1, CC2D1A, CCDC102B, CCDC137, CCDC150, CCDC157, CCDC18, CCDC40, CCDC77, CCDC85B, CCN6, CCNDBP1, CCNG1, CCNK, CCNYL1, CCT5, CCT6A, CCT7, CDC123, CDC20, CDC25B, CDC40, CDC42EP1, CDC45, CDCA2, CDCA8, CDH23, CDHR3, CDK10, CDKN2C, CDS2, CDT1, CENATAC, CENPO, CENPP, CENPQ, CEP250, CEP295, CEP44, CEP57, CEP57L1, CEP63, CEP95, CEPT1, CES2, CFAP96, CFB, CHAF1A, CHCHD7, CHD1L, CHD3, CHMP4C, CHMP5, CHPF2, CHST7, CHTF18, CIAO1, CISD2, CKLF, CKS1B, CLASRP, CLBA1, CLCN3, CLCN6, CLDN16, CLSTN3, CMTM3, CMTR1, CNIH2, CNKSR2, CNN1, CNOT11, CNOT3, CNOT9, CNPY4, CNST, CNTD1, CNTNAP1, CNTRL, CNTROB, COA8, COL4A3, COL4A5, COL6A6, COL9A3, COMMD1, COMT, COPS6, COPZ1, COQ10A, COQ4, COQ6, COQ9, COX4I1, CPNE3, CPS1, CPSF2, CPSF3, CPT2, CPTP, CRAMP1, CRB2, CREB3, CREB3L4, CRELD1, CRELD2, CRIPT, CRLS1, CSDC2, CSKMT, CSTF1, CSTPP1, CTNS, CTSA, CTSW, CTU2, CTXN2, CUL4A, CWC27, CXADR, CYB561D2, CYB5D2, CYFIP2, DARS2, DBF4, DBI, DCAF10, DCAF11, DCAF13, DCAF15, DCAF17, DCLRE1B, DCP2, DCPH1, DCTN5, DDA1, DDB2, DDX19B, DDX20, DDX42, DDX49, DDX55, DFFB, DGCR8, DGKA, DGLUCY, DHX30, DHX38, DKC1, DKKL1, DLAT, DLST, DMAC2L, DMAP1, DMTF1, DNAAF1, DNAAF5, DNAAF8, DNAH1, DNAJA1, DNAJA3, DNAJB4, DNAJB9, DNAJC16, DNAJC24, DNALI1, DNASE1, DNASE1L2, DNM1, DNTTIP1, DOK1, DOT1L, DPYSL2, DRAM1, DRAP1, DRAXIN, DRC3, DRC4, DSE, DSTN, DTL, DTWD1, DTX3L, DYNLL1, DYRK4, DZIP3, EAF1, EAF2, EEF1AKMT3, EEF1B2, EEFSEC, EGFL7, EGFL8, EHBP1L1, EHD3, EIF2AK4, EIF2S1, EIF3B, EIF3I, EIF3J, EIF3K, EIF3L, EIF4A2, EIF4E2, EIF5A, EIF5B, ELMOD3, ELOVL3, ELP2, ELP4, ELP5, EMC10, EMC4, EMC6, EME1, EME2, EMG1, EMID1, EMILIN2, EML4, EML6, ENO3, ENO4, ENOPH1, ENTPD7, ENY2, EPB41, EPHX1, EPS8L1, ERAL1, ERAS, ERC1, ERMAP, ERP29, ESCO2, ESRRA, ETFDH, EWSR1, EXOSC7, EXOSC8, EXOSC9, EXTL1, F2RL3, FAAP24, FADS2, FAHD1, FAM149B1, FAM162A, FAM216A, FAM217B, FAM228B, FAM229B, FAM81A, FANCM, FANK1, FARS2, FAS, FASTKD2, FBH1, FBXL15, FBXL8, FBXO36, FBXO45, FBXO6, FCF1, FCSK, FEM1B, FEN1, FERMT3, FGFR1OP2, FHIP1A, FIG4, FKBP10, FKBP1B, FKBP2, FKRP, FOXA3, FOXRED1, FPGS, FPGT, FPGT-TNNI3K, FSD1, FUNDC2, FXR1, FZR1, G6PC3, GABPB2, GALK2, GALNT5, GALT, GANC, GAPDH, GAREM2, GAS2L1, GATC, GCA, GDAP1, GDF11, GDPGP1, GEMIN6, GFER, GGPS1, GID4, GID8, GINS1, GIPC3, GLIPR1L2, GLYCTK, GMPR2, GNB2, GNL3, GNMT, GNPAT, GNPTG, GOLT1B, GPALPP1, GPATCH11, GPBAR1, GPHRA, GPN1, GPR137C, GPR37L1, GPR62, GPS1, GPSM1, GPX4, GRIN1, GRK4, GRN, GSE1, GSKIP, GSTZ1, GTF2E1, GTF2H1, GTF2H3, GTF2H5, GTF3A, GTF3C4, GTPBP3, GVQW3, H2AC11, H2AC13, H2AC20, H2AC6, H2BC15, H2BC26, HACD3, HAGHL, HARS2, HAS3, HAUS1, HAUS2, HBP1, HCFC2, HCN2, HCST, HDAC1, HDGFL2, HEBP2, HEXD, HGS, HHAT, HIF1AN, HIGD1B, HIGD2A, HMBOX1, HMBS, HMG20A, HMGA1, HMGXB3, HMMR, HMOX2, HNRNPA1, HNRNPH2, HOOK3, HPDL, HS2ST1, HSBP1L1, HSCB, HSD11B1L, HSD11B2, HSD17B6, HSD3B7, HSF1, HSP90AB1, HSPA14, HSPA1A, HTRA2, HTRA4, HYPK, IARS2, IDH3A, IDUA, IER2, IFI27L1, IFI35, IFIT5, IFT122, IFT74, IGHMBP2, IK, IL11RA, IL17RA, IL17RB, IL23A, IL34, ILK, IMP4, ING1, ING5, INKA1, INO80E, INPP1, INPP5F, INVS, IPO11, IQANK1, IQCH, IRAK4, ISCA2, ISG15, ITGA2, ITK, ITPKC, IZUMO4, JARID2, JKAMP, JMJD7-PLA2G4B, JMY, JRKL, KAT7, KAT8, KATNB1, KATNIP, KCNAB2, KCNK15, KCTD16, KCTD20, KDELR3, KDM1A, KDM1B, KDM4D, KIAA0586, KIAA1328, KIAA2012, KIF15, KIF1C, KIF20A, KIF4A, KIFC2, KLB, KLC1, KLHDC9, KLHL18, KLHL2, KLRG1, KMT2B, KNTC1, KRABD4, KREMEN2, LACC1, LAMP1, LAMTOR2, LARGE2, LARP1, LARP7, LEAP2, LETMD1, LIAS, LIG3, LIN52, LIN7B, LIPT1, LLGL1, LMLN, LMNA, LNP1, LPIN3, LRCH3, LRR1, LRRC14, LRRC27, LRRC28, LRRC36, LRRC42, LRRC45, LRRC46, LRRC49, LRRC56, LRRC61, LRRC63, LRRC8A, LRRIQ1, LRSAM1, LRTOMT, LRWD1, LSM3, LSMEM2, LTC4S, LYPLA2, LYRM1, LYRM7, LYSET, LZTR1, LZTS2, MACO1, MAD2L1BP, MAFK, MAIP1, MAP1A, MAP1LC3A, MAP2K1, MAP3K13, MAP3K3, MAP7D1, MAPDA, MAPK7, MAPK8IP3, MAPKAPK3, MARCHF5, MARCHF9, MARK2, MARS1, MAST1, MASTL, MAT2A, MATR3, MAU2, MBD5, MBD6, MCM2, MCM4, MCM8, MCRIP2, MCUB, MDH2, MED11, MED15, MED17, MED25, MED29, MEF2A, MEPCE, MEST, METAP1D, METAP2, METTL15, METTL23, METTL25, METTL25B, MFAP3, MFSD1, MGAT2, MGME1, MGST3, MIA3, MIB1, MIER1, MIMS2, MINK1, MIS12, MKRN2, MLH1, MLST8, MLX, MMP11, MMP23B, MOCS3, MORF4L1, MORN2, MOSPD2, MOV10, MPG, MPHOSPH10, MPND, MPST, MPV17L2, MRPL18, MRPL30, MRPL32, MRPL35, MRPL37, MRPL49, MRPL52, MRPL54, MRPL57, MRPS11, MRPS12, MRPS18B, MRPS18C, MRPS7, MRRF, MRTO4, MSH3, MSH5, MTBP, MTREX, MTX1, MVB12A, MVK, MYG1, MYH7B, MYL11, MYL5, MYO15B, MYO9B, NAA20, NAA35, NAA60, NAB2, NABP2, NACC1, NADSYN1, NANOS1, NAXE, NBEAL1, NBR1, NCAPD2, NCAPG, NCAPH2, NCBP1, NCBP2AS2, NCDN, NCOA3, NCSTN, NDC80, NDE1, NDOR1, NDUFA1, NDUFA13, NDUFA3, NDUFA9, NDUFAF2, NDUFAF3, NDUFAF5, NDUFAF6, NDUFAF7, NDUFAF8, NDUFB10, NDUFB3, NDUFB5, NDUFB9, NDUFS3, NDUFS6, NDUFV3, NECAB1, NEK11, NEK6, NELFCD, NEXN, NFATC3, NFIX, NFKB2, NFKBIB, NHERF2, NHLRC2, NHLRC3, NHSL3, NICOL1, NIF3L1, NIP7, NIPAL1, NIT1, NKAPD1, NKIRAS2, NKTR, NLGN2, NLN, NMD3, NMNAT1, NMT1, NOC4L, NOL3, NOP56, NOP9, NOXA1, NPAS1, NPW, NR1H3, NSA2, NSD1, NSD2, NSDHL, NSMCE2, NSUN3, NT5DC1, NTAQ1, NTPCR, NUCB2, NUDC, NUDT1, NUDT15, NUDT16L1, NUDT17, NUDT22, NUP188, NUP85, NUTF2, OAZ1, OAZ3, ODR4, OFD1, OGFOD1, OPA1, OPRL1, OPTN, ORAI2, ORC3, ORC6, ORMDL2, OSTF1, OTUB2, OXA1L, OXNAD1, P2RY11, PAAF1, PABIR3, PAICS, PAK1IP1, PAK6, PALM2AKAP2, PAPLN, PARD6A, PARP3, PARPBP, PCCA, PCED1B, PCIF1, PCMT1, PCNT, PCNX3, PCYOX1, PDCD11, PDE3B, PDGFRL, PDHX, PDIA2, PDIA3, PDSS1, PEA15, PEBP1, PEG10, PELI3, PET100, PEX14, PEX3, PFAS, PFDN6, PFKM, PFKP, PGAM1, PGAP2, PGBD4, PGK1, PGM1, PHAF1, PHF1, PHF13, PHF7, PHGDH, PHRF1, PHTF2, PI4K2A, PI4K2B, PIBF1, PIERCE2, PIGB, PIGG, PIGL, PIK3CD, PIKFYVE, PILRA, PIMREG, PINK1, PINLYP, PJVK, PKIB, PKN1, PKN3, PKP3, PKP4, PLA2G4B, PLBD2, PLCB3, PLCD4, PLCE1, PLD2, PLD3, PLEKHA8, PLEKHG4, PLEKHG6, PLEKHH1, PLEKHN1, PLK1, PLK3, PLP2, PLXNA3, PML, PMPCA, PMS1, PNKD, PNMT, PNO1, PNRC2, POFUT1, POGK, POGLUT1, POLD3, POLH, POLK, POLR1C, POLR1D, POLR1G, POLR2A, POLR2B, POLR2C, POLR2H, POLR3F, POMT1, POP1, PPARA, PPCS, PPFIA3, PPHLN1, PPIE, PPIP5K2, PPME1, PPP1R11, PPP1R7, PPP2R5B, PPP4C, PPP6R2, PPT2, PPWD1, PQBP1, PRDX5, PRELID1, PRIMPOL, PRKAA2, PRKCSH, PRKCZ, PRMT7, PRORP, PRPF31, PRPF38A, PRPF39, PRPF4, PRPF40B, PRR11, PRR12, PRR3, PRR7, PRUNE1, PRXL2B, PSENEN, PSKH1, PSMB4, PSMB9, PSMC2, PSMC5, PSMD13, PSMD8, PSME1, PSMG2, PSMG4, PSTK, PTCD2, PTCD3, PTDSS1, PTEN, PTK2B, PTOV1, PTPA, PTPMT1, PTPN1, PTPN11, PTPN13, PTPN23, PTTG1, PUSL1, PXMP2, QPCTL, QRSL1, R3HCC1, R3HDM1, RAB19, RAB5A, RAB5B, RAB5IF, RABEPK, RAC3, RAD17, RAD23A, RAD51AP1, RAD51C, RAD9A, RAD9B, RAG1, RAMAC, RARB, RASSF7, RAVER2, RBBP4, RBFA, RBL2, RBM10, RBM48, RBM7, RBMS2, RDH5, REC8, REEP3, REEP6, RELCH, RELL2, RER1, RFC5, RFLNA, RFXANK, RGL1, RGP1, RGS9BP, RHBDL3, RHNO1, RHOBTB2, RHOQ, RIBC1, RIC8A, RIOK1, RITA1, RMDN2, RMI1, RND2, RNF10, RNF121, RNF123, RNF139, RNF146, RNF167, RNF181, RNF207, RNF214, RNF31, RNF34, RNF40, RNF5, RNFT2, RNMT, RO60, ROM1, ROMO1, RPA1, RPAIN, RPAP2, RPE, RPF1, RPL23A, RPL27A, RPL36, RPL7A, RPL7L1, RPLP2, RPRD1B, RPS18, RPS21, RPS27, RPS27A, RPS28, RPS3, RPS6KB1, RPS6KB2, RRP1B, RSAD2, RSPRY1, RSRC1, RTEL1, RTN3, RUNDC1, RUSC2, RUVBL2, RWDD2A, S1PR3, SAC3D1, SAE1, SAMD11, SAMD15, SAMD4B, SAP30BP, SAXO2, SCAF1, SCAMP5, SCNM1, SCNN1D, SCP2, SCRN3, SCYL1, SCYL2, SDCBP, SDCCAG8, SDHA, SDHAF2, SDHD, SEC23IP, SEC24A, SEC61A1, SEC61B, SELENOH, SELENOO, SELENOT, SEMA4B, SENP5, SERF2, SERPINI1, SETD1B, SETDB2, SF3A2, SF3B3, SFI1, SFXN2, SGF29, SGSM2, SGSM3, SH2B1, SH2D6, SH3BGR, SH3BGRL, SH3BGRL3, SHBG, SHLD2, SHLD3, SHMT2, SHOC2, SHROOM2, SIM2, SIMC1, SIRAL1, SIVA1, SKIC2, SKP2, SLC12A5, SLC12A9, SLC22A4, SLC24A1, SLC25A25, SLC25A27, SLC25A46, SLC26A2, SLC27A2, SLC29A4, SLC2A4, SLC2A4RG, SLC30A7, SLC31A1, SLC33A2, SLC35A4, SLC35A5, SLC37A1, SLC38A12, SLC38A6, SLC39A10, SLC39A5, SLC39A7, SLC39A9, SLC48A1, SLC4A1AP, SLC4A2, SLC66A1, SLC66A3, SLC71A1, SLC9A6, SLC9D1, SLF1, SLIRP, SLX1A, SLX1B, SLX4IP, SMC4, SMCR8, SMIM19, SMPD1, SMPD2, SMTN, SMYD5, SNAP23, SNAP29, SNAPIN, SNN, SNORC, SNPH, SNRNP25, SNRPA, SNRPD3, SNX1, SNX17, SNX21, SNX29, SNX33, SOCS4, SON, SOWAHC, SPATA17, SPATA33, SPCS2, SPDYA, SPDYE2, SPG7, SPHK2, SPIDR, SPNS2, SPRED3, SPRTN, SPRYD4, SPTAN1, SPTBN4, SQSTM1, SRD5A1, SRR, SRRD, SRRM5, SRRT, SRSF11, SS18L1, SSBP4, SSNA1, STAG3, STK11, STK16, STK36, STKLD1, STRAP, STS, STT3A, STX3, STXBP1, STXBP4, STYX, SUGCT, SUPT5H, SUPT6H, SURF2, SWI5, SWSAP1, SWT1, SYDE1, SYNGR2, SYNGR4, SYNM, SYT11, SYTL1, SYTL3, SZRD1, SZT2, TACC3, TADA2B, TAF5, TAF8, TANGO2, TAOK2, TARBP2, TARDBP, TAS1R3, TATDN3, TBC1D17, TBC1D22B, TBC1D30, TBC1D31, TBCB, TBP, TBXAS1, TCEA2, TCEANC2, TCF19, TCN2, TCOF1, TCTA, TDG, TDP1, TDRD6, TECPR2, TECR, TELO2, TEN1, TERF2IP, TESK1, TFG, TGM4, TGS1, THAP6, THAP9, THBS4, THOC6, THUMPD3, TIGD2, TIGD5, TIMM10B, TIMM22, TIMM29, TJAP1, TJP3, TLX2, TM7SF2, TMA7, TMBIM6, TMEM125, TMEM126B, TMEM132A, TMEM138, TMEM175, TMEM182, TMEM187, TMEM190, TMEM198, TMEM208, TMEM38A, TMEM43, TMEM50A, TMEM59L, TMEM63B, TMEM69, TMEM70, TMEM79, TMEM88, TMEM8B, TMEM94, TMEM97, TMIE, TMOD2, TMTC3, TMUB2, TMX2, TNFAIP1, TNFRSF12A, TNK1, TNS2, TOE1, TOMM20L, TOMM22, TOX4, TP53I13, TPCN1, TPI1, TPRG1L, TRAF7, TRAPPC11, TRAPPC13, TRAPPC2L, TRAPPC4, TREX1, TRIM28, TRIM46, TRIP10, TRIP13, TRIP4, TRMT13, TROAP, TSC2, TSEN34, TSEN54, TSLIG3B, TSN, TSNAXIP1, TSPAN4, TSSK3, TTC16, TTC19, TTC21A, TTC3, TTC31, TTC6, TTC9C, TUB, TUBA1C, TUBB4B, TUBG1, TUBG2, TUG1, TULP3, TWNK, TXNDC17, TYW1, TYW3, U2SURP, UBAP1, UBAP2L, UBE2B, UBE2D4, UBE2E1, UBE2Z, UBE3B, UBFD1, UBL5, UBN1, UBR7, UBTD1, UBXN2A, UCHL3, UCK2, UGP2, UNC50, UNC79, UPF1, UPK2, UPRT, UQCR10, UQCRH, URB2, UROD, USB1, USO1, USP14, USP30, USP35, USP39, USP42, USP5, USP53, USPL1, UTP14C, UTP15, UTP18, UTP23, VAMP8, VASH2, VASP, VEZT, VILL, VMA12, VMAC, VMP1, VPS16, VPS26B, VPS37A, VPS4A, VPS51, VRK2, VTI1A, VWA2, VWA5B2, WASHC4, WBP1, WBP4, WDFY2, WDR20, WDR25, WDR3, WDR37, WDR48, WDR54, WDR55, WDR6, WDR62, WDR7, WDR83, WDR97, WFIKKN1, WHAMM, WNK1, WRN, XKR9, XPNPEP3, XRCC4, XRCC6, YBEY, ZACN, ZBED11, ZBTB33, ZBTB37, ZBTB49, ZBTB7B, ZCCHC17, ZCWPW2, ZDHHC16, ZDHHC2, ZFAND2B, ZFP91, ZFPL1, ZFYVE19, ZFYVE21, ZFYVE9, ZGPAT, ZIK1, ZKSCAN5, ZMYM1, ZMYND15, ZNF10, ZNF140, ZNF174, ZNF189, ZNF207, ZNF276, ZNF277, ZNF283, ZNF345, ZNF346, ZNF382, ZNF383, ZNF398, ZNF408, ZNF449, ZNF473, ZNF501, ZNF526, ZNF540, ZNF568, ZNF576, ZNF593, ZNF627, ZNF646, ZNF655, ZNF664, ZNF672, ZNF687, ZNF710, ZNF740, ZNF75A, ZNHIT1, ZNRF1, ZSWIM3, ZSWIM8, ZSWIM9, ZYX
Column: elife-55070-supp3.xlsx-FT282_cells_scRNA-seq-Figure_5-Table_Supplement_1
Caption: List of bidirectional gene pairs to support Figure 5 (Excel file)

Genes (1601): AAAS, AAGAB, AAMP, AARS1, ABCB6, ABCB7, ABHD14B, ABHD15, ABHD17B, ABHD3, ABHD8, ABI1, ABI3BP, ABR, ACAP3, ACD, ACIN1, ACOT8, ACOX1, ACP2, ACTA2, ACTMAP, ACTR1B, ACTR3C, ADAM19, ADAMTS7, ADAT2, AFAP1L2, AFF4, AGER, AGPAT1, AGPAT2, AIDA, AIRIM, AK2, AK6, AK9, AKAP3, AKR7A2, AKT1, AKTIP, ALDH1L2, ALDH6A1, ALDH9A1, ALG12, ALG2, ALG3, ALKBH1, ALKBH2, ALKBH4, ALS2CL, ALYREF, AMIGO2, AMT, ANAPC10, ANAPC13, ANAPC2, ANAPC5, ANGEL2, ANKMY2, ANKRA2, ANKRD11, ANKRD13C, ANKRD16, ANKRD27, ANKRD40, ANKRD52, ANKRD54, ANKRD9, ANKS3, ANO8, AP3D1, AP3M1, AP4B1, APBA3, APBB1, APBB3, APIP, APPL2, APRT, APTX, AREL1, ARFGAP2, ARFIP2, ARFRP1, ARHGAP1, ARHGAP4, ARID4B, ARL16, ARL3, ARL8A, ARLN, ARMH4, ARPC5, ARVCF, ASTE1, ATAD2, ATAD2B, ATF7-NPFF, ATG12, ATG2A, ATG2B, ATG3, ATG9A, ATP13A4, ATP5F1A, ATP5ME, ATP5MK, ATP6V0D1, ATP6V1D, ATP6V1E1, ATP6V1E2, ATP7B, ATP8B4, ATPAF2, ATPSCKMT, ATXN7L1, ATXN7L3, AUP1, AURKA, AVPI1, AXIN1, AZI2, B3GALNT1, B3GAT3, B3GNT9, B9D1, BAD, BAG1, BAG5, BAG6, BAP1, BAZ2A, BBIP1, BCAP31, BCL9L, BET1L, BFSP1, BICDL2, BLVRB, BOLA2, BOLA2-SMG1P6, BOLA2B, BORCS8, BORCS8-MEF2B, BRAP, BRCA1, BRD8, BRD9, BRICD5, BRME1, BSDC1, BST2, BTBD10, BTBD18, BTBD7, BTG3, C10orf88, C11orf68, C11orf71, C17orf75, C19orf47, C19orf73, C1QBP, C1QL4, C21orf58, C2CD3, C2orf76, C4orf46, C6orf47, C6orf52, C6orf62, C8orf82, C8orf88, CAB39L, CABLES2, CAGE1, CALHM2, CAPG, CAPN14, CAPS2, CARS2, CASKIN1, CASKIN2, CASP3, CASP6, CASP9, CATSPERH, CBARP, CBX5, CC2D1B, CCDC121, CCDC122, CCDC127, CCDC142, CCDC148, CCDC167, CCDC25, CCDC3, CCDC51, CCDC59, CCDC78, CCDC82, CCDC92, CCER2, CCHCR1, CCL27, CCNA2, CCND3, CCNE2, CCPG1, CCT4, CCT6B, CD63, CD72, CD74, CDC23, CDC26, CDC42SE1, CDCA3, CDCA4, CDCA5, CDIP1, CDK11B, CDK4, CDK5, CDKL3, CDNF, CDPF1, CEBPD, CEBPZ, CELF1, CENPB, CENPK, CENPL, CENPT, CENPU, CENPX, CEP104, CEP170, CEP290, CEP89, CERS1, CERT1, CETN2, CFAP119, CFAP44, CGGBP1, CHCHD10, CHCHD4, CHD5, CHDH, CHEK2, CHID1, CHMP1A, CHMP2A, CHPF, CHRNE, CHTF8, CIAO2A, CIAO2B, CIAPIN1, CIB1, CIB2, CIMIP2A, CIMIP2B, CINP, CIP2A, CIRSR, CISH, CLCN2, CLDN1, CLDN7, CLHC1, CLIC1, CLN3, CLSTN1, CMC4, CMPK2, CMTM4, CNOT7, COA3, COA4, COA5, COG4, COG5, COL4A4, COL4A6, COLQ, COMMD6, COPA, COPE, COPG2, COPS2, COQ5, CORIN, CORO1B, CORO6, CORO7, COX11, COX15, COX7A2L, COXFA4L2, CPAMD8, CPEB3, CPSF1, CPSF7, CRAT, CREB3L2, CRLF1, CRNKL1, CRYZ, CS, CSAD, CSNK1A1, CSRNP2, CTC1, CTSZ, CUEDC2, CUTA, CWC15, CXCL16, CYB561A3, CYBC1, CYP1B1, CYP39A1, CYTH3, CZIB, DALRD3, DBN1, DBNDD1, DBP, DCAF16, DCAF8, DCDC1, DCLRE1A, DCST2, DCTN2, DCUN1D2, DCUN1D3, DCXR, DDIT3, DDOST, DDX17, DDX23, DDX24, DDX31, DDX39A, DDX51, DDX54, DEDD2, DEK, DENND1A, DENND2B, DENND2D, DEPDC4, DERL1, DERL2, DESI1, DFFA, DGAT1, DGKQ, DHCR7, DHFR, DHFR2, DHPS, DHRS1, DHRS12, DHX16, DHX29, DHX32, DHX57, DIDO1, DIMT1, DIS3, DLG2, DLK2, DMGDH, DNAAF10, DNAH7, DNAI4, DNAJC14, DNAJC17, DNAJC19, DNAJC2, DNAJC30, DNASE1L1, DNASE2, DNLZ, DOC2A, DOCK4, DOK4, DOLK, DPH3, DPM1, DQX1, DRAM2, DRC10, DRC9, DROSHA, DST, DTNBP1, DTYMK, DUS1L, DVL1, DVL2, DXO, DYNC2I2, DYNLT4, DZANK1, EARS2, EBNA1BP2, ECD, ECHDC1, ECHDC2, ECI1, EFCAB11, EFHB, EFL1, EFTUD2, EHHADH, EIF1AD, EIF2AK2, EIF2B1, EIF2B4, EIF3A, EIF3G, EIF3H, ELAC2, ELAVL3, ELF1, ELL3, ELOC, ELOF1, ELOVL1, ELP1, EMC1, EMC7, EMC8, EMC9, EMILIN3, ENG, ENKD1, ENTPD5, ENTR1, EPB42, EPHA1, EPHB4, EPM2AIP1, EPOR, EPS8, ERCC8, ERH, ERI2, ERI3, ERMN, ERN2, ERP44, ESF1, ESRP2, EXD3, EXOC5, EXOC8, EXOSC1, EXOSC3, EXOSC5, EXTL2, EZH1, EZR, F8, FAAP20, FABP3, FAF1, FAM114A2, FAM117A, FAM13A, FAM161B, FAM168B, FAM171A2, FAM222B, FAM227A, FAM227B, FAM76B, FANCB, FANCL, FASTK, FAU, FAXDC2, FBXL12, FBXL13, FBXL5, FBXO42, FBXO48, FBXO8, FBXW5, FERRY3, FEZ1, FGD6, FHOD1, FIBP, FKBP14, FKBP15, FKBP3, FLII, FMNL3, FMO5, FOSL1, FOXA1, FOXM1, FSAF1, FTSJ3, FUBP1, FUZ, FXR2, FZD5, G3BP2, GAB2, GADD45GIP1, GAK, GALE, GALNS, GARIN5A, GART, GATB, GATM, GBA2, GDAP2, GDF5, GFM2, GGA3, GGACT, GGCX, GGN, GGT7, GIGYF1, GIN1, GINS2, GIT1, GLA, GLB1L, GLMN, GLRX2, GLT8D1, GLT8D2, GLUD1, GLYR1, GMFG, GNG5, GNL1, GNL2, GNPNAT1, GNS, GOLGA1, GOLGA2, GOLM1, GON4L, GON7, GORASP1, GPATCH2, GPATCH3, GPATCH4, GPBP1L1, GPC2, GPLD1, GPN3, GPR108, GPR143, GRPEL1, GRTP1, GSS, GTF3C1, GTF3C3, GTPBP2, GUCD1, GYS1, H1-5, H2AC25, H2AX, H2BC11, H2BC13, H2BC21, H2BC4, HACL1, HACL2, HADHA, HAGH, HARBI1, HARS1, HAUS7, HAUS8, HAVCR2, HCFC1, HCFC1R1, HDAC3, HDAC5, HDAC7, HEATR5B, HECTD3, HELQ, HES4, HESX1, HIBCH, HINT1, HINT2, HIPK2, HIRIP3, HLA-DMA, HLCS, HMGB1, HMGN5, HNRNPA2B1, HNRNPDL, HNRNPK, HNRNPUL2, HOMER2, HOMER3, HOMEZ, HPCAL4, HPS4, HPS5, HRAS, HRC, HSD17B10, HSDL1, HSF2BP, HSP90AA1, HSPA12A, HSPA1L, HSPA5, HYCC2, ICMT, IDH1, IDH2, IDH3B, IDI1, IFFO1, IFIH1, IFRD2, IFT140, IFT20, IFT25, IFT46, IFT80, IGFBP7, IGFLR1, IKBIP, IKZF5, IL4I1, ILF2, IMMP1L, IMP3, IMPDH2, INCA1, INKA2, INTS11, INTS13, INTS14, INTS7, INTS9, IPO4, IQCB1, IRF3, IRF7, IRGQ, ISG20L2, ISYNA1, ITGA11, ITGA7, ITGB1BP1, ITGB3BP, JAG1, JAK1, JMJD1C, JMJD6, JOSD1, JPH1, JSRP1, JTB, KANK3, KANSL1L, KARS1, KCNH1, KCNK7, KCTD10, KCTD19, KCTD21, KCTD9, KDM5A, KIAA0319L, KIAA0753, KIAA0825, KIAA1143, KIAA1191, KIF18A, KIF24, KIF9, KIFC3, KIN, KLHL21, KLHL22, KLHL27, KLHL34, KLHL35, KLLN, KRI1, KRIT1, KRTCAP2, KYAT1, L2HGDH, L3HYPDH, LACTB2, LAGE3, LAMA5, LANCL1, LARP6, LCA5L, LCMT2, LCP1, LDHD, LENG1, LGALS2, LIG1, LIG4, LIMD2, LINS1, LIPA, LIPT2, LKAAEAR1, LMBRD2, LMF2, LMNTD2, LMOD3, LNX2, LONP1, LOXL2, LPIN2, LPXN, LRP2BP, LRRC26, LRRC40, LRRC41, LRRC57, LRRC73, LRRIQ3, LRRN4, LSM1, LSM5, LTAP1, LTBP3, LUZP1, LYAR, LYL1, LYPD5, LYRM4, LYSMD2, LYSMD4, LZIC, M1AP, M6PR, MAD2L2, MAN2B1, MAP3K11, MAP3K12, MAP3K6, MAP4, MAP4K1, MAPK10, MARCKSL1, MARF1, MASP2, MATCAP1, MATCAP2, MBD4, MBOAT7, MBTD1, MCC, MCEE, MCM3AP, MCM7, MCMBP, MCRS1, MDH1B, MED19, MED20, MED22, MED8, METTL1, METTL26, METTL4, METTL8, MEX3A, MFAP1, MFSD12, MFSD8, MGAT4A, MGAT4B, MGLL, MICAL1, MICOS13, MIF4GD, MIMS1, MINDY1, MIP, MITD1, MIX23, MMAB, MMEL1, MMGT1, MMS19, MMUT, MOAP1, MOB3A, MOCS2, MOGS, MOK, MORC2, MORN1, MPLKIP, MPP1, MRE11, MRM2, MRPL10, MRPL11, MRPL13, MRPL14, MRPL16, MRPL21, MRPL24, MRPL27, MRPL36, MRPL43, MRPL46, MRPL47, MRPL50, MRPL51, MRPL9, MRPS27, MRPS34, MRTFA, MST1, MTCL3, MTERF3, MTF1, MTHFR, MTIF2, MTIF3, MTMR2, MTSS2, MTUS1, MTX3, MUC1, MUTYH, MYBBP1A, MYEF2, MYO1E, MZT1, N4BP2L1, NAA38, NAA50, NAALADL1, NAGPA, NAIF1, NAPEPLD, NAT9, NCAPD3, NCBP2, NCOA5, NCOR1, NDRG2, NDST2, NDUFA11, NDUFA2, NDUFA7, NDUFB1, NDUFB11, NDUFB7, NDUFB8, NDUFS1, NEDD8, NEK1, NEK5, NELFA, NELFE, NEMP1, NFE2, NFE2L2, NFKBID, NFS1, NFXL1, NGEF, NHSL1, NIBAN2, NIFK, NINL, NKAP, NKIRAS1, NME3, NME7, NMRK1, NOA1, NOC2L, NOC3L, NOL8, NOP14, NOP16, NOSIP, NOXO1, NPAT, NPC2, NPIPB2, NPRL2, NR2C2AP, NRL, NSL1, NSMAF, NSUN2, NSUN6, NT5C, NTHL1, NUDCD1, NUDCD2, NUDT21, NUDT5, NUDT6, NUFIP1, NUMA1, NUMB, NUP210L, NUP37, NUP43, NUP88, NUP98, OBSL1, ODAD3, OGFOD3, OPA3, ORC1, ORC4, ORMDL1, OSBPL1A, OSCAR, OSGEP, OST4, OXLD1, P3H1, P3H4, P4HA2, PABIR2, PAF1, PALB2, PAN2, PAQR6, PAQR9, PARN, PARP9, PASK, PATL2, PCBP4, PCED1A, PCID2, PCLAF, PCNA, PCNX2, PCP2, PCSK1N, PCSK4, PCSK7, PCYT2, PDAP1, PDCD10, PDF, PDZD11, PDZD7, PDZK1, PEAK1, PERM1, PES1, PEX1, PEX12, PEX39, PEX6, PFDN2, PFN1, PGAP3, PGM3, PHB2, PHF10, PHF21A, PHF5A, PI4KA, PI4KB, PIAS3, PIDD1, PIEZO1, PIGBOS1, PIGF, PIGN, PIGP, PIGU, PIH1D1, PIH1D2, PIK3C2A, PIK3R4, PIP4P1, PISD, PITPNM1, PITPNM2, PITPNM3, PITRM1, PITX3, PKD1, PKMYT1, PLA2G7, PLAA, PLAG1, PLAGL2, PLBD1, PLCB2, PLCD1, PLCD3, PLEK2, PLEKHH3, PLEKHJ1, PLIN4, PLOD3, PLPP1, PLPP3, PLSCR3, PLTP, PMEL, PMFBP1, PMM1, PMS2, PNKP, PNMA2, PNPLA8, PODNL1, POGLUT2, POGZ, POLD2, POLDIP2, POLE, POLE3, POLR1A, POLR2E, POLR2I, POLR2J, POLR2J3, POLR2L, POLR3K, POLRMT, POMT2, PPAT, PPID, PPIL3, PPIL6, PPL, PPP1CA, PPP1R10, PPP1R13B, PPP1R13L, PPP1R14B, PPP2R3C, PRADC1, PREB, PREPL, PRICKLE3, PRIM1, PRKAR1B, PRKDC, PRKRA, PROCA1, PROS1, PROSER1, PRPF40A, PRRT1, PRRT3, PRSS53, PRSS8, PSAP, PSD, PSMA1, PSMA2, PSMA7, PSMB1, PSMB7, PSMB8, PSMC3IP, PSMD10, PSME2, PSME3IP1, PSME4, PSPH, PSPN, PTGER1, PTGES3L, PTGES3L-AARSD1, PTPN3, PTPRCAP, PTRH2, PTRHD1, PUDP, PURG, PUS7L, PXT1, PYCR3, RAB14, RAB24, RAB27A, RAB2B, RAB35, RAB3A, RAB3GAP2, RABEP2, RABL3, RACGAP1, RAD52, RAF1, RANBP10, RANBP3, RARRES1, RARRES2, RARS2, RASGRP1, RASL10A, RBIS, RBKS, RBM18, RBM39, RBP5, RCHY1, RCOR2, RDH13, RECQL, RECQL4, RECQL5, REEP1, RETREG3, RETSAT, REV1, REXO4, RFC4, RFX1, RGS19, RHBDD3, RHBDF1, RHBDF2, RHCE, RHOA, RHOC, RHOF, RHOG, RHPN2, RIC3, RIDA, RIGI, RIMS4, RIPOR3, RMDN1, RMND1, RNF113A, RNF149, RNF166, RNF170, RNF227, RNF25, RNF39, RNF41, ROCK2, RP9, RPL12, RPL18, RPL35, RPL36AL, RPL6, RPL9, RPP25, RPS16, RPS2, RPS25, RPS29, RPS6KA5, RPS6KL1, RPUSD1, RPUSD4, RRP12, RRP8, RRP9, RSF1, RSPH1, RSRC2, RSRP1, RTKN, RTN4, RTN4IP1, RUVBL1, RWDD4, RXRB, SAR1B, SARNP, SARS2, SASS6, SBDS, SBF1, SBNO2, SCAP, SCLT1, SCN11A, SCO1, SCRIB, SCRN2, SDCBP2, SDF2, SDF4, SEC22C, SEC31A, SELENOF, SELENOM, SENP1, SEPSECS, SEPTIN1, SEPTIN10, SERAC1, SERINC1, SERP1, SERPINC1, SESN1, SETD3, SEZ6L2, SF3A1, SF3B6, SGCE, SGTB, SH2D3A, SH3GL1, SH3GLB2, SHARPIN, SHC1, SHC3, SHISA5, SHMT1, SHOX2, SHPK, SIGIRR, SIGMAR1, SIL1, SIRT2, SIRT3, SKA2, SKA3, SKIC3, SLA2, SLBP, SLC12A6, SLC15A3, SLC20A2, SLC25A11, SLC25A12, SLC25A32, SLC25A40, SLC2A6, SLC30A2, SLC35A2, SLC35B2, SLC37A3, SLC39A1, SLC39A6, SLC49A3, SLC5A6, SLC67A2, SLC6A9, SLC75A1, SLC7A6OS, SLC7A7, SLC8B1, SLC9A7, SLU7, SLX4, SMARCD2, SMARCD3, SMC1A, SMG5, SMG6, SMIM29, SMIM7, SMPD3, SMURF2, SMYD4, SNF8, SNRNP200, SNRNP40, SNRPD2, SNRPG, SNW1, SNX5, SNX8, SOD2, SOX18, SPATA2L, SPG11, SPIRE1, SPRING1, SPRYD3, SPSB2, SPTBN5, SREK1IP1, SRGAP3, SRP14, SRP68, SRPRA, SRSF10, SRSF2, SRSF7, SRSF9, SSBP3, ST13, STAP2, STARD6, STAT6, STK32C, STMN3, STOML1, STRN4, STX10, STX1B, STYXL1, SUCLA2, SUGP1, SUGP2, SULF2, SULT1A2, SUMO1, SUPT20H, SUPT7L, SURF1, SURF4, SVBP, SYCP2, SYMPK, SYN1, TADA1, TADA3, TAF1C, TAF1D, TAF5L, TAF6, TAF9B, TATDN1, TAX1BP3, TBC1D10B, TBC1D16, TBC1D8, TBCC, TBX6, TBXA2R, TCFL5, TCP1, TDP2, TEAD2, TECPR1, TEFM, TEPSIN, TESK2, TEX10, TEX14, TEX261, TFB2M, TFPT, TGM2, THAP12, THAP4, THAP5, THAP7, THAP8, THBS3, THOC1, THOC7, THYN1, TIFA, TIGD1, TIGD4, TIGD6, TIGD7, TIMM8B, TIMM9, TINF2, TIPIN, TK1, TK2, TLCD1, TLN1, TM2D2, TMCO1, TMED5, TMED6, TMED8, TMEM116, TMEM121B, TMEM127, TMEM143, TMEM150A, TMEM160, TMEM167A, TMEM184A, TMEM192, TMEM200B, TMEM203, TMEM217, TMEM229B, TMEM232, TMEM234, TMEM238, TMEM243, TMEM255A, TMEM256, TMEM258, TMEM39A, TMEM52, TMEM53, TMEM59, TMEM60, TMEM63A, TMEM64, TMEM68, TMEM87A, TMOD4, TMX3, TNFRSF10B, TNFRSF1A, TNNC2, TNRC18, TOM1L2, TOMM70, TOP2B, TOP3A, TOR2A, TP53BP1, TPGS2, TPM2, TPMT, TPR, TPRA1, TPSG1, TRADD, TRAF6, TRAPPC1, TRAPPC2, TRAPPC3, TRAPPC6A, TRIAP1, TRIM23, TRIM35, TRIM66, TRIP12, TRMT1, TRMT112, TRMT1L, TRMT2A, TRMT5, TRMT6, TRMT61B, TRPC4AP, TRPT1, TRUB2, TSGA10, TSLIG1, TSPAN19, TSPYL4, TSR1, TSR3, TSSK6, TST, TSTD2, TTC13, TTC23, TTI1, TUBA1A, TUBA4A, TUBB2A, TUBB2B, TUBD1, TUBE1, TUBGCP6, TUFM, TXNDC11, TXNDC16, TXNDC5, TXNL1, TXNL4A, TXNL4B, TXNRD2, TYMP, TYW5, U2AF1L4, UBA7, UBE2D3, UBE2O, UBQLN4, UBXN11, UBXN6, UCHL5, UCK1, UFD1, UFSP1, UFSP2, UIMC1, UNKL, UQCC6, URGCP, UROS, USP37, USP44, USP49, VAT1, VGF, VIPAS39, VMA22, VPS29, VPS35, VPS52, VPS54, VPS9D1, VRK3, VSIG10, VWA7, WARS1, WASF1, WASHC3, WASHC5, WBP11, WDCP, WDHD1, WDR12, WDR27, WDR4, WDR46, WDR53, WDR5B, WDR77, WDR82, WFDC3, WRAP73, WSB2, XAB2, XPC, XPO5, XRCC3, XRRA1, YAF2, YARS1, YBX2, YIF1A, YIF1B, YIPF2, YIPF5, YME1L1, ZBED8L, ZBTB4, ZBTB46, ZC3H4, ZCWPW1, ZDHHC12, ZDHHC3, ZDHHC6, ZFAND1, ZFP30, ZFTA, ZFTRAF1, ZGRF1, ZMAT5, ZMYM6, ZMYND12, ZNF106, ZNF142, ZNF219, ZNF296, ZNF319, ZNF335, ZNF385C, ZNF394, ZNF416, ZNF425, ZNF513, ZNF529, ZNF585B, ZNF597, ZNF598, ZNF668, ZNF674, ZNF692, ZNF697, ZNF721, ZNF75D, ZNF790, ZNF829, ZNF891, ZNHIT2, ZRANB3, ZSCAN32, ZSWIM7, ZZEF1
Column: elife-55070-supp3.xlsx-FT282_cells_scRNA-seq-Unnamed_1
Caption: List of bidirectional gene pairs to support Figure 5 (Excel file)

Paper: PMC8104967 (part 2 of 2)
